Paper: PMC3900442
Gene lists read by software from the paper's tables and supplementary files (Rummagene). Names were converted to human gene symbols, whatever the organism studied; row order is not kept.

Column: pone.0085894.s001.pdf-1-Unnamed_0
Caption: were designed across exon junctions using Primer3Web 0.4.0 [14] based on rhesus macaque sequences (**Table S1**)  Microarray gene expression validation(PDF)  Click here for additional data file
Genes (5): HBB, KLF9, NNMT, WIF1, ZBTB16

Column: pone.0085894.s003.pdf-0-Upstream
Caption: genes, and upregulated if they inhibit cell cycle progression, e.g., RB1, CEBPA, and TP53 (**Table S3**)  Selected upstream regulators identified by Ingenuity analysis in comparison of control GD100 vs. GD165 animals(PDF)  Click here for additional data file
Genes (17): CCND1, CEBPA, CTNNB1, E2F1, E2F2, E2F3, EP400, FOXM1, IFNA2, IFNG, JUN, RB1, SMARCB1, STAT1, TBX2, TNF, TP53

Column: pone.0085894.pdf-3-Unnamed_0
Genes (12): FZD2, HOXA13, HOXC10, HOXC6, HOXC8, HOXC9, HOXD1, HOXD3, HOXD9, WNT2, WNT4, WNT5A
